Source: Rummagene, which extracts columns of genes from supplementary tables. Genes are given as human symbols even where the study used another organism, and not in the table's order.

Genes (6): ALDH1A3, CD38, FASN, KLK2, KLK3, PYCR1
Column: main.nxml-Table_1-Gene

Paper: PMC10950568
